Paper: PMC12241802
Gene lists read by software from the paper's tables and supplementary files (Rummagene). Names were converted to human gene symbols, whatever the organism studied; row order is not kept.

Column: Table7.docx-0-TF
Genes (34): KLF1, FOXP1, BRD3, CREBBP, EBF1, CEBPB, JUN, KLF5, GABPA, BRD4, BRD2, ARNT, CREB1, CEBPA, CDK9, BHLHE40, MAZ, EP300, EGR1, CTCF, E2F1, KLF4, HDAC2, BATF, ETS1, HDAC1, FLI1, BCL6, IRF1, FOXA1, ELF1, FOXA2, ESR1, ERG

Column: Table7.docx-0-TF_1
Genes (42): KLF1, ZEB1, TFAP4, SP1, BRD4, PAX5, TFAP2C, RUNX3, MAZ, NRIP1, TCF21, TCF3, NR2F2, RUNX1T1, PPARG, KLF4, CDK9, TCF12, MYB, EP300, MYOD1, HDAC1, USF1, NFIC, FOXA1, ZBTB7A, KLF9, STAT1, SPI1, SMC1A, RAD21, ZNF263, TEAD4, MED1, STAT3, RXRA, ZNF384, YY1, TFAP2A, SMARCB1, TBP, KLF5

Column: Table2.csv--Gene_Symbol
Genes (1088): IL6, CDKN3, MYBBP1A, LDHB, FASN, TMEM33, PPARGC1A, SLC17A1, IGFL2, SLC31A1, ATAD3B, PLA2G5, ADCY9, NKX6-1, NNMT, MAPK14, GNAS, SREBF1, MFN2, TSC1, ATP5F1E, PFKM, ASS1, ALB, EIF3E, CIAO1, AMPD1, SELE, MICAL1, FUS, MYH7, SERPINE1, NDUFA5, PINK1, KLF6, TCF19, KCNS3, OCIAD1, CTH, SNCA, CCK, DNAH8, CKMT1B, VDAC1, COQ9, ADCY6, PDK1, FGF21, GNG5, FABP3, TSEN2, RPS6KB2, ATP5PO, GSK3B, CLCC1, ADIPOR2, SAT1, GNGT2, RETN, PCK1, KCNH2, ACTG1, ARG2, PSMD13, BRSK1, AKT2, ETFB, TNFRSF11B, P3H1, FOXA1, CCAR1, NONO, TRAP1, TFAP2B, LSR, PRKACA, CDH1, UGDH, PRKAR2B, CIP2A, NOS3, UGT1A5, UGT1A7, RPTOR, FDX2, UCP3, PRP4K, TRH, ACTN4, PRKAG2, TSC2, SELENOM, RAB38, HSP90AA1, IQGAP1, HPRT1, TUBA1A, CS, GLB1, RPS27A, CACTIN, VDR, PRKACB, OMA1, DRD1, SETD2, PEA15, CPEB1, HADHB, UGT1A3, CBR1, HSP90B1, KYAT1, TANGO2, GLUL, TIGAR, DNAJC19, MAFA, FLNC, ABCC1, BCL2, IGF2R, GNA14, HSCB, SULT1A1, DNASE1L1, GNGT1, STX1A, HSPA1B, EPO, NPY2R, UGT1A8, SELENBP1, CPT1A, SDHA, XDH, AHCY, ITPR1, ARRDC4, PKM, CD38, HMGCS1, DRD2, PGP, VCP, CACNA1C, TRPV1, SLC22A1, CCAR2, CPQ, GFM2, GAD2, CAV1, AGPAT2, GNG3, TXN, GTF2F1, TBC1D1, PNPLA8, KCNJ5, COX6B2, CA9, VEGFA, ACTB, TIMMDC1, FARSB, PPARG, TXNRD2, CEBPB, GAMT, PHEX, RHOT2, TFB1M, TUG1, COX8A, ENPP2, SLC20A1, DYNC1I2, PIK3C2A, ESRRA, FABP4, SLC25A4, RAB27A, ITPR3, CLK1, CASP3, DHCR24, CFH, MCU, HK1, SIRT4, ACLY, DLD, VHL, C3, HSD17B3, FH, SLC26A7, SLC29A2, PPFIBP1, LPXN, NEGR1, HSP90AB1, HSD17B12, PPARD, HAX1, SATB2, PPARA, OSBPL2, MED1, ADCYAP1, VAMP1, NUAK2, GCGR, ACSL4, NPY1R, CYP11A1, C1QL3, PFKP, UGT1A1, GNB2, CPT1B, GPT, GNAI2, FABP1, ACOD1, PLCB3, PGK1, ABCB1, ADCY3, EPRS1, HTR2B, FTMT, ARG1, LBR, ATP6V1A, LEPROTL1, METTL15, LGMN, ASPSCR1, ESRRG, PPP3CA, DBH, CENPO, MEF2D, HS2ST1, PHGDH, GLP1R, NFATC4, KLF2, SGK1, STEAP1, PLOD2, FFAR1, GNG8, TBC1D4, GCK, HK2, PARP1, PGD, PPP3CC, NAMPT, PCYT1A, SLC4A4, UBE2I, PASK, PPP3CB, SLC25A27, ACTC1, AGPAT1, MYH6, LONP1, PFKL, APP, GNG12, GNA15, FFAR4, DST, ATP5MF, ADRB2, FOS, LDHA, SURF1, FOXC2, NUCB2, SLC5A2, KCNJ11, PDX1, PDP1, CALU, CPOX, NR1H4, WFS1, HDLBP, HSD17B6, SCD5, ATP5F1B, PUF60, ATP5F1C, AIFM1, CRAT, GFAP, NEFL, PM20D1, GLDC, BRSK2, ESR1, NPY5R, SLC25A12, RAP1A, PNLIP, TXNRD1, LEPR, PIP4K2A, PRKAA2, ACADM, TUBB, G3BP2, SIRT6, MT-ND4L, GCG, PRDX6, GLUD2, NDUFS4, MS4A15, MARCKS, CAMKK2, ADK, ALDH9A1, CP, LIPT2, HBG1, RPL36A-HNRNPH2, IRS1, PPP2CB, MKKS, MEX3C, PAWR, MCM3, GLUD1, DLAT, ST3GAL4, SOD2, SRP9, LMNA, MDH1, IDH1, DBT, MAPT, HCRTR1, ANKRD23, ADCY4, SLC38A1, CRYM, FAF2, BTBD8, PPP2R1B, PEX5, PRKAB1, GNG10, CIDEC, SST, LUC7L3, RYR1, XYLB, PRKAR1A, PROK2, ESRRB, AKR1C2, EEF1A1, ACOT13, SCD, AR, LUC7L2, CACNA2D2, OGT, HNF1A, BSG, BMAL1, DDR1, DDIT3, CALCA, PDIA6, AMPD3, WDR1, PANK1, SI, GFPT1, CSK, POLG, GNG4, PIK3C3, ODC1, NCOA1, AKNAD1, COX7B2, DPYSL2, TPM3, SCAP, ALDOC, NMNAT1, NME2, PLPP3, ACSF3, CYP19A1, ATP5IF1, AGK, ACSL1, UCP2, CSN1S1, LCN1, COX4I1, FTO, PFKFB3, IGFBP7, NLRX1, TP53, BCAT2, PRKAB2, HBG2, HKDC1, LHPP, MT-ND4, CYP17A1, SIRT3, SLC22A6, F2, E2F3, AK3, MT-ND5, CTBP1, NR1I3, SLC34A2, CAMK2G, TWIST2, CHKA, SOCS3, PLAC8, CKMT2, CIDEA, CASP7, CISD1, HCAR1, SLC17A5, LCN2, PCSK9, BDNF, CCT3, MFN1, ETFA, AK2, PRDX5, GPRC6A, HSD17B10, GK, IDO1, PIP4K2B, FBP1, ADCY2, AMPD2, MAPK1, ATP5PF, PPP2R5D, DRD4, CNOT3, TFAM, ABCC8, DISC1, MT-CO2, STXBP4, COX6B1, IGF2, CRLS1, BSCL2, COX7C, INSR, SEMG1, ACO2, ABHD6, ABCC6, PGRMC1, MYL2, NPPA, NPC1L1, TTR, ABL1, GSTP1, SDHAF2, C1QBP, E2F1, RAPGEF3, ADM, CKMT1A, IL3, CARTPT, GAPDH, ADRB1, G6PD, CRTC3, BRCA1, ABCC5, SPP1, PSEN1, PPARGC1B, PFKFB2, ZNF202, UBE4A, ATM, GFPT2, GPD1, GHR, GNAQ, CFD, PGAM1, FANCD2, GLRX5, MDH2, ACACB, TPP2, POMC, GPR50, PPIA, TFE3, KDM1A, QDPR, HTT, RICTOR, PIM3, HSPB1, YWHAZ, DGAT1, FOXP2, ETHE1, SDHB, PRKCZ, VGF, SLC25A13, MTHFR, NPPB, KNG1, HIBCH, B2M, FARSA, SLC25A10, IBA57, NMU, CRTC1, NQO1, LDHC, ACE, CDK1, HMGCL, UCN2, MARK1, HMGCLL1, PPP2R1A, AMACR, GSK3A, PSMB6, ISCU, SLC2A4, PLCB2, IRS2, AZGP1, GPBAR1, IGF1R, PML, IP6K3, DIO2, PHB1, ABCC2, CAT, HBB, PPP3R2, GPI, ITPR2, PLCB1, POLRMT, LBP, LGALS1, TALDO1, ALDOA, PKP2, HSPA9, PDIA3, BMP2, GNG11, DUSP19, PSMA3, ADRA2B, DYRK1B, ADSL, PEBP1, TK1, AKT3, BCR, COX5A, CAB39, OGDH, IFNG, GPSM2, UNCX, CYP2D6, AMY2B, ZNF318, SUCLG1, MPC1, ENPP3, ACOX1, TRIM63, PRKACG, RAN, ACACA, SIK2, CHRM3, ENPP1, PRL, SLC22A8, POLR3H, ALDH3A1, TIMM50, UCN3, PTH, ATF3, GCDH, SLC7A11, MTHFD2, TKT, AKT1, NODAL, UQCRC2, STAR, COX8C, FXN, GATM, CLIC4, MCM5, AK1, SLC39A7, PSME3, VIP, ATP5PD, HRAS, DDHD1, SLC2A1, OTUD3, MPO, MB, CACNA1D, ADIPOR1, CFL1, COX7A2, INS, COX4I2, TREH, PCBP2, GTF3C1, PC, TLR2, PPP3R1, DLST, MBP, MAP1A, CYP1A2, GRIA2, SCO2, ATP5F1A, GNG13, NRIP1, H6PD, MT-CO1, MTTP, ADIPOQ, LNPEP, IGFL3, HCRT, CNR2, ALDH1A1, KPNB1, HNRNPC, TOMM20, PPRC1, ATOH1, ATP1B1, CLOCK, MTHFD1L, LIAS, ABCD1, BCAT1, MTAP, MEF2C, FOXA2, ACSS2, COX6A1, HSPD1, HSD17B14, DKC1, GLS, SLC16A4, ACO1, TNF, NDUFS1, PKD2, GAD1, INA, MTRR, CPT2, NR1D1, VLDLR, NMRK2, AKAP5, SLC1A5, PRKN, APLN, MTOR, PTPN1, PRDX2, TNFAIP3, IGF1, IL10, SHMT2, ATP5MC1, NRF1, GATA2, VIM, PRMT1, SOD1, AHCYL1, HGF, CISD2, CEBPA, ADCY1, COX6C, TFB2M, OXT, HSD11B1, CREB1, KATNAL1, TUBA1B, SLC25A3, CYP2E1, SLC3A2, BAX, MT-ATP6, SQSTM1, PDK4, OTOP1, PKHD1, MAOA, FBXL4, ADAMTSL1, MARK2, SIRT2, NEUROD1, SLC25A5, TUBB3, MAP1LC3B, ANXA5, LPIN1, PERM1, PTEN, SUOX, GPX1, ADRB3, LIF, ABCC3, GNB3, TRIM14, KLK4, NPY, ELOVL6, CKB, LPL, CASP9, GHRL, TXNIP, NR1I2, PFKFB1, EIF4A1, ACAD9, MYC, NPC1, NUAK1, SFPQ, PANK4, PTP4A2, CACNB2, UCHL1, CYCS, UGT1A6, PCK2, CBS, COX7A2L, GDF15, PRKAG3, SMAD5, SLC1A3, DDX5, DNM1L, CAMK4, CTSB, SLC2A3, GNB5, RPS6KB1, ANGPTL4, GH1, AK4, APOE, SLC6A3, ACAT1, MLX, GNG2, HMGCS2, GALP, PLA2G2A, UGT1A4, MCHR2, ATAD3A, FAAH, STAT3, PLIN1, GFM1, MME, ME2, HDAC1, IMMT, GHRH, ADCY8, STEEP1, PFAS, BGLAP, NFE2L2, ISCA1, NHERF2, SNAP25, AQP2, TUBA4A, CLPP, MTERF1, DPP9, CRTAC1, SYNE2, NR3C1, NDUFS3, PRKAG1, FAS, MRS2, STXBP1, CIAO2B, DPYSL4, ABCD2, TAT, ENO1, TAFAZZIN, MC4R, NR1H3, NME4, GLA, LIPT1, HNF4A, MMAB, SPX, DYNC1H1, IGFBP3, CAD, EEF1G, QPCTL, TXN2, AHRR, COASY, CACNA1A, MRAP2, HMOX2, MAPK10, ADCY5, SPTB, MT-ND1, SEPTIN9, CA12, UGT1A10, SIRT5, UGT1A9, GABPA, ABCC4, ULK1, RYR2, RAD17, NFU1, ADCY10, GLS2, LAMP1, EGLN1, IREB2, YAP1, RXRA, PIK3CA, ATF6, GLO1, ATP2A2, NELFB, GSR, HCRTR2, SLC47A1, HSPA1A, CACNB3, PMPCB, ATG7, MANBA, VAMP2, RAPGEF4, ATF4, HP, CNR1, BOLA3, PDXP, PDHB, GCKR, GTF3C5, NTS, TUFM, FABP12, WRNIP1, ADPGK, ETFDH, PRKAR1B, RNF168, DNM1, UBA1, FABP2, EIF3D, SLC7A5, FANCA, EEF2, MCHR1, STXBP3, MEF2A, TPI1, CD36, CA2, SLC8A1, GNB1, MSTN, PRKAR2A, IRX3, ACAT2, SYT5, COX6A2, GNG7, MMUT, MMP14, COX5B, LAIR1, GHSR, FOXO1, ISCA2, ATF2, CYP3A4, PYY, HSF1, SIRT1, UQCRC1, TMEM86A, TMEM70, NR1H2, AHSG, GAL, MYBPC1, IAPP, CRP, SRSF3, ACADVL, KLF5, PRKCA, HNRNPU, PLSCR3, IDH2, MC3R, IGFBP1, HSPA8, CFTR, TSPO, MEF2B, SELP, FABP5, HSD17B2, CRTC2, OPA1, FTH1, SMC3, MT-CYB, LIPC, PPP2CA, PLA2G1B, SLC28A2, A2ML1, TTN, SEMG2, GTPBP2, KCNB1, THBD, PYGM, ADRA2A, COX7A1, PRDX1, HADHA, SLC13A5, ADCY7, CPT1C, MT-ND2, FNDC5, GMPS, RBP4, SHBG, SLC16A1, NDUFV1, RELA, FMR1, LRPPRC, ATP1A1, GYS1, GNAI1, TF, PNPLA2, SLC2A2, COX7B, KCNG2, MLXIPL, HIF1A, OTC, GNB4, MPC2, SLC25A20, NARS2, IGFBP2, EP300, KCNC2, TNNI3, EDN1, PCMT1, ACSL3, ADH1B, ABCD3, ENO2, MACF1, KDM5C, RARRES2, STK11, HSPA5, GNA11, NGB, SLC35B1, EIF4EBP1, TFEB, HINT2, SLC5A1, PDK3, CRH, ABCG2, PARK7, HSPA4, BMP4, SLC11A2, PRKAA1, BRMS1, PDHA1, LIPE, RIPK3, SHMT1, ADRA2C, LEP, CKM, SRC, KDR, TYR, SLC25A1, PKLR, SLC6A8, AGRP, MAP1LC3A, CEBPD, DPP8, CACNA1E, RB1, UCP1, IL1B, PGM1, EGLN2, FOXO3
